Source: Rummagene, which extracts columns of genes from supplementary tables. Genes are given as human symbols even where the study used another organism, and not in the table's order.

Genes (273): SPRR1A INHA ZNF232 FA2H PTK7 CCDC87 ZNF239 PDE4C H4C11 BCAR3 TINAG HOXD12 C19orf18 SSBP2 SRGAP3 CSNK2A3 C2CD4A MC1R TMEM74B ZFP30 ST6GALNAC1 DTNB TFF1 ATP6V1E2 POLN CHD7 SLC16A8 SPRR3 MYO15A MTFR2 TFF2 ASB9 TCP10L MT1G KIF14 SGK2 ZNF529 SYT7 RIBC1 TBC1D31 PBX4 CBX2 NOTUM ZNF286A DYNLT2B TCEA3 DLX1 FBF1 FLVCR1 CDHR2 TEX30 CEP170 WNT11 RGPD5 BNIPL HBZ CTNNA3 CKB NPEPL1 RORC CAPN13 KRT14 RASL10B CACHD1 PSTPIP2 KRT6B PPM1J MAOA DPF1 AGR3 BTNL2 AKR1B10 HAUS7 GPT DNMT3B MAP3K8 CAV1 PROX1 SLC46A1 CA2 BMP7 ZNF611 PTPRO RINL ACOT4 KCNAB2 CCDC18 PIWIL4 MT1M AKR1C3 TTYH1 TROAP ZNF101 PIPOX KCNH3 ZNF606 HPGD PIGL TSPAN1 IGFLR1 NDUFAF6 MYOC RPL39L CRHR1 COLGALT2 GRHL1 ARID3A MEIG1 ZSCAN10 DNAH2 NTN5 WNT3 MYH6 CENPF KRT5 TNFRSF19 ZNF417 VAT1L ATP2C2 TCAP DNAJC5G PTRH1 CENATAC CACNA1E SLFNL1 GABPB2 HMGB3 EFNA3 TRPV1 HSD17B2 CST1 ACYP1 SLC4A8 STRC SLC7A10 LGR5 HOXB5 BCORL1 FAM178B POLR2J2 KCNC3 GFRA1 CCSAP H2BC12L SERPINA10 LRRC66 CKAP2 PLEKHB1 FGF17 TTC16 EPHX3 TTC32 ENO3 HYAL1 CBX8 LIAT1 TKTL1 GPR157 CIMAP1D DNAH6 SCGB1A1 CTSE ARL11 RGMB PAMR1 DAPL1 COL9A3 C11orf65 TMEM198 SLC6A2 ATAD2 GDPD5 QRICH2 GDF11 SLC15A2 GARIN1B NKD2 C19orf73 CYP2C18 H3C8 ZMYND15 FZD3 MT1E KCNN1 DSCAML1 SLC35D3 ASGR1 CCNE1 ATP6V1B1 WNT10B ERMN HGD TMPRSS5 VWCE MYO1A PPP2R3B NUF2 NDC80 UPK1A VWA5A SLC6A9 DUSP15 KCNH8 VASH2 FAM133A SYCP2 UGT2B15 KCNN4 ZBTB12 IFI30 MTBP MOGAT1 CPT1B ZNF280C H4C8 ASPM BAMBI KRTAP3-1 AIRE CELSR2 SALL4 C21orf58 CPA3 ARHGEF39 CCDC78 AUNIP TARBP1 PNMA3 B4GALNT4 TICRR TGM1 GRIN2C SLC6A11 GPC2 MLPH ZNF124 SARNP PRSS27 CPLX2 TTLL10 GLDC KCNMB4 HSF2BP HOXB8 SYNGR4 SMYD3 NEK2 SLC22A11 TINCR YY2 COX6B2 PBLD CABLES2 SLN DPT KRT13 TAF1L FHIT RPL10L RBP1 TNNT2 CNFN VILL LPAR1 NXNL1 ERN2 TRIM29 PIK3R2 DLX4 GPR173 LRRC31 KATNAL2 PLEKHN1
Column: j_biol-2022-0528-S5.xlsx-1_vs_2_and_3-Gene
Caption: Supplementary Table 5

Genes (552): ZNF182 ZKSCAN3 GALR2 TMTC4 HSD17B3 SLC6A11 GPALPP1 PSTK HMBOX1 CA9 NRXN3 NUDT4 MRPL53 GDPGP1 FBXL22 VCPIP1 ATRX CEP192 GK5 ZNF493 TULP4 SAXO6 TSGA10 USP31 GABRE FAM133B ARMC2 ZNF517 ZNF708 SYN3 ZNF226 PHACTR2 RBM6 RBM41 CTRC FNDC9 GGH WWC3 DNAAF10 RBAK VPS37D NKTR NT5E NEIL2 CEP162 TET1 RNASE1 TTC39C ZNF564 ZNF557 OTULIN VPS13C ZNF618 ZNF7 ZMAT1 CIDEC STAU2 REV3L ZNF813 DPPA4 PLEKHG4 CCL16 STC2 ENGASE ADRA1D BAZ2B ZNF577 SLC38A11 MTHFD2L CYP2E1 ZNF75D ZNF177 ATR FBXL20 CORO6 CCNL1 EFCAB5 HOXA7 AMDHD1 CNTRL LRRC37B ABO ARID4B DNMT1 TRPM5 NEMF MED26 PDP1 ZNF37A RPS6KL1 YJEFN3 GSTCD OGT ZNF621 AGO3 TYW2 AXIN2 RABGEF1 NLRP2 HELB RSAD2 NKRF CHMP4A GRM8 CSNK1G1 ACR NUP155 ITGAE ETV4 TSSK3 ZDHHC21 KLKB1 AGXT ATP11A ZNF20 KLHL23 RALGAPA1 EFCAB11 KCNS1 BDP1 INPP5B ABCC10 FSAF1 KRT3 GABRB1 PRDM15 SLC28A3 DAND5 SPATA25 ZBTB25 SALL3 REEP2 PDZD8 DCUN1D3 MS4A2 PAN3 XRN1 ZNF121 ADM CMYA5 ZNF585B ZFAND4 RHPN1 KCNC4 ZNF383 ZNF322 GPR135 ZNF224 ANKRD12 TDRD9 WBP2NL GPR20 CARF ACAD11 HOOK1 ZNF555 KDM6A GPR3 DTWD2 ROBO2 PRR22 TTLL3 PRSS27 DRICH1 RPAP2 IMPG2 TTC22 KCNH3 NPAS4 ZSWIM3 MPLKIP DHDH PMS2 PCSK1N LRRC71 ZBTB37 AMY2B MARK1 FANCC KIF7 BSN CRISP1 ZNF669 TPSAB1 TANC1 DHRS2 LINGO1 ANKS1B KCNG1 ZNF625 PLA2G4B NPIPA1 SPRY3 SENP5 ISG20 FNDC4 PHC3 PHF20L1 ARHGAP8 MALT1 RFXAP NOTUM ZNF589 ZNF236 AQP2 ZNF285 HOGA1 SLC22A14 GABBR1 MCTP2 DSTYK UCP3 PLD5 LUZP2 ZNF397 MSS51 PRKCG NEIL1 ZNF782 ZNF793 FGF20 U2AF1 ZNF333 TUBGCP3 CHD6 EPG5 ARID4A ZFP41 POU5F2 HAUS6 DAPL1 LRRC37A MPP2 TNRC6B CYP46A1 N4BP2L2 FANCD2 ESYT3 PNMA6A AGO2 CDKL2 ZNF77 FAM178B LRCH3 MTAP FOXC1 EDRF1 PCMTD2 GDPD1 MDM4 EFCAB3 HAUS3 GALNT14 CACNA1B SLX4IP KIF27 ZNF713 HOXA6 BGLAP PDE7A FAM131B CLDND2 KANK1 BIVM COL9A1 PAXBP1 TKTL1 NUP42 ZNF507 MPV17L RIPPLY3 DAO FSTL5 ZNF683 RMI2 RBFOX3 AHRR L3MBTL1 CFAP54 DACT2 ZNF250 SLC27A5 DNAH1 CYP4F8 MCF2L2 MTR ZNF275 GJC1 CCDC171 IQCE OFD1 CCDC14 ETV5 ADAT2 FAM76B CCT6B ZNF528 KRT73 ZNF562 RND2 ZNF107 HOXD12 KREMEN2 DOCK9 ZNF432 CBFA2T2 ACSBG1 DCT CACNA1H FBN3 PYURF GRM2 ZNF234 XPNPEP3 SLC25A14 SUMO4 ALMS1 TLE6 PKP4 ZNF510 PLCD4 BTN2A2 MSI2 ZNF83 CACNA1C MYOM1 NODAL ASPDH ZNF407 DUSP15 HSPBAP1 DNAJC27 SRGAP2 KBTBD7 ZBTB49 AP3B2 PIAS2 SPAG16 SLC22A11 SLC27A1 F7 CAPN3 ZNF382 BRCA2 TAS2R5 DPF1 ZNF81 ZBTB35 NR6A1 ZNF30 TBC1D7 FOXK1 ZNF623 MAG RRM2B DDX47 REL ZNF235 PRKCQ KRTAP3-1 SLC25A27 LMTK2 C9orf72 EXPH5 COL27A1 ZGRF1 EXOG H1-7 BRWD1 TSHZ1 HOXA3 ZNF280B ARGLU1 STX6 CUL9 KIF5C ZNF780B RGPD1 SRMS SUGT1 SEC31B ACTRT3 CSAD UTS2 ZNF284 IGFN1 ZNF829 RNPC3 TBC1D24 NOS1 ZNF573 BRSK2 C8orf76 GPR21 SLC24A1 B3GALT5 CDADC1 LONRF1 FOXH1 RGPD4 CDRT4 MYO7A ZNF419 CALML6 ELK4 MIS18BP1 ZFX WNK4 FMO5 GLDC COX20 TAF8 PIERCE1 LCNL1 NKD1 HAP1 COL17A1 AGER ADAMTS6 ZNF225 BRD10 ZNF587 TSPAN32 KLHL11 COX19 JAK2 PRDM7 STX16 RAMP1 LMO1 ADAD2 IRGQ GPATCH2 OR51E1 H3C7 SLC35E3 MROH7 TMEM132E ZNF792 LOXL4 LTB4R2 GSAP TIMP4 CCDC136 HSPH1 RNFT2 ZBTB39 AMER1 ATF7IP2 DNMT3A HUS1B MDM2 SREK1 NBPF26 ANKRD23 AHCTF1 SCAI GKAP1 GNAT1 C10orf88 RSF1 SZT2 PMEL C19orf44 PPP1R3D CCDC146 DSCC1 DBNDD1 MYH7B BPIFB4 ADAM11 HACE1 FAM186B TMEM260 HAUS7 ITIH2 SPRTN PTPN4 RAB40AL USP42 ZKSCAN2 CNTLN DDX52 NLRP8 KLK7 HOOK3 SLC13A4 KRT20 LUC7L SOCS7 RFX3 SPTBN4 H3C1 ANKEF1 SLC6A1 RBM12B MAPT LIMD1 TNNT2 CFAP44 SPTA1 AOC2 KLHL42 PNMA3 HELLS ARNT2 PRPF39 APBB2 TIGD1 IPO4 SCML1 GSTA1 TAF5 FAM111A MLNR DPPA2 NHLH1 POU2F1 TTN USP49 PURB MAPK4 ZNF326 GRB7 RCBTB1 DLX5 ZFHX3 CEP135 SERPINE1 ANKRD36 IGDCC3 MRPS17 SLC25A30 KNDC1 ACSBG2 CACHD1 CACNA1E KRI1 ERMARD BRWD3 COL9A3 FAM117B RFX7 PXMP2 RNF168 ADTRP RYR3 ZNF565 SUGP2 SLC8A2 CCDC66 TMEM92
Column: j_biol-2022-0528-S5.xlsx-2_vs_1_and_3-Gene
Caption: Supplementary Table 5

Genes (58): ABCA6 ABCC8 ABHD14A ABCC6 AACS A4GALT A2M ABCF1 ABCA3 ABCA7 ABCC1 ABCE1 ABCC5 AARS2 ABCG2 ABHD11 ABCC10 ABHD14B AAMP AADAT ABCB10 ABHD17A ABCF3 AATF ABCB7 ABCG8 A4GNT A1BG AAK1 ABCD4 ABCA9 ABCD1 ABCG4 ABHD12 ABCA4 AARS1 ABHD13 ABCC2 ABCG1 AAAS ABCC4 AARSD1 ABCA5 ABHD10 ABHD15 LMTK1 AASDHPPT ABCB6 ABHD16A ABCA1 ABCC9 ABCF2 AAR2 ABCA8 AAMDC AASDH ABCA2 ABCB8
Column: j_biol-2022-0528-S1.pdf-0-Symbol
Caption: Supplementary Table 1

Genes (58): ABL2 ACOT1 ABTB1 ACADM ACAD8 ACACB ACAA1 ABHD5 ACAN ACER3 ABHD4 ABLIM2 ABLIM3 ACE ACO1 ABL1 ACKR2 ACCS ACMSD ABLIM1 ACACA ABI3 ABI3BP ACAD11 ABHD6 ACKR1 ACAT2 ACKR4 ACOT8 ACOT9 ABR ACADVL ACOT13 ACHE ACAT1 ACLY ACO2 ACAP1 ACAP3 ABI1 ACADSB ABTB2 ACOT11 ACKR3 ACAD10 ACAD9 ABHD3 ACAA2 ABO ACOT7 ACD ACOT4 ACBD3 ABHD8 ACE2 ACIN1 ABI2 ACBD5
Column: j_biol-2022-0528-S1.pdf-1-ABHD2
Caption: Supplementary Table 1

Genes (58): AHCY AGAP1 AHCYL1 AGA AGPAT2 AGXT AFF4 AEBP1 AIF1 AGK AGR2 AGBL5 AEBP2 AGL AHI1 AHCYL2 AGTR1 AGAP3 AHDC1 AGO4 AHCTF1 AGFG2 AIF1L AHSP AHNAK AGFG1 AGRN AGPAT4 AFAP1L1 AFAP1L2 AEN AFTPH AGER TLE5 AGTRAP AGGF1 AHSA1 AGO2 AGMAT AGPS AGO1 AGR3 AGO3 AFF1 AFG3L2 AHRR AHR AGPAT5 ADSS1 AGAP2 ADTRP AGPAT3 ADSS2 AFAP1 AGPAT1 AGT AFF3 AFMID
Column: j_biol-2022-0528-S1.pdf-4-ADSL
Caption: Supplementary Table 1

Genes (58): AKR1A1 AKNA AKT1S1 AKT2 AKAP11 ALAD AKAP9 AKT1 AKAP7 ALDH4A1 AK2 AKR1E2 AKR1C4 ALCAM AK3 AKTIP AKAP17A ALDH5A1 AKR7A3 ALDH3B1 AKR1C3 AKAP8 AKR1C2 AKIRIN1 ALDH2 AKAP13 ALDH18A1 AIM2 AKR1B1 AKAP10 PALM2AKAP2 ALDH16A1 AKAP12 ALDH1B1 ALDH1A1 ALDH1A2 AKAP8L ALDH3A1 ALDH1L2 ALDH1A3 AJUBA ALDH9A1 AK4 ALB AIRE AKAP14 ALDH3A2 AIMP2 AIG1 AKNAD1 AKIRIN2 AKAP1 AKR7A2 AKAP6 AIP AKR1B10 ALDH7A1 AK9
Column: j_biol-2022-0528-S1.pdf-5-AIFM1
Caption: Supplementary Table 1

Genes (58): APBA1 AP4B1 ANXA9 AP2S1 APC AP3M2 ANXA3 AP1B1 APBB1IP APBB3 APBB1 APCDD1 AP5B1 AP2A2 APCDD1L ANXA1 AP1S1 AP3S1 ANXA2R APC2 AP1S2 APH1A AP4E1 AP5Z1 AOC2 APBA3 AP2B1 APBA2 ANXA8L1 AOC3 ANXA11 AP2M1 APEX1 AP2A1 ANXA6 ANXA10 APAF1 AOAH AP1M1 AP1G1 AP3S2 APEH AOC1 ANXA13 AP1M2 AP4M1 APBB2 APEX2 AP3B2 AP3B1 ANXA2 AP1G2 ANXA4 AP3D1 ANXA5 ANTXR2 AP4S1 AP3M1
Column: j_biol-2022-0528-S1.pdf-8-ANTXR1
Caption: Supplementary Table 1

Genes (58): ARMC12 ARPC4 ARL3 ARRB2 ARPP19 ARSI ASAP1 ARL2 ARL15 AS3MT ARSA ARV1 BMAL1 ARL4A ARRDC3 ARL6IP5 ARNT2 ARMC9 ASAP2 ARMCX6 ARMC6 ARMC8 ARMC5 ARL4D ARSG ARPC2 ARL6IP4 BMAL2 ARL8B ARVCF ARRDC2 ARRDC1 ARMC7 ARPIN ARX ARSD ARPC5L ARRB1 ARMCX5 ARPC3 ARMC2 ARL2BP ARMCX3 ARL6IP1 ARMCX2 ARPC1B ARSK ARSL ARL5A ARL5B ASAH1 ARL16 ARPC5 ARMC10 ARNT ARPC1A ARMC1 ARL9
Column: j_biol-2022-0528-S1.pdf-11-ARL14
Caption: Supplementary Table 1

Genes (58): ASCC3 ATF1 ATF4 ATF5 ASH2L ASIC2 ASPM ASPSCR1 ATF6 ASB6 ASPHD2 ASB10 ASB8 ASPDH ASNSD1 ASB7 ASNS ASCC2 ATAD3A ASCL2 ASPRV1 ASIP ASPA ASB2 ATF2 ATG16L2 ASGR2 ATAD1 ASXL2 ASPN ATG10 ASMTL ASTN2 ASGR1 ASPHD1 ASH1L ATE1 ASB13 ASXL1 ATAD3C ASPH ATG16L1 ASIC3 ASS1 ATG101 ATAT1 ASB5 ATF7IP2 ASF1B ASB9 ATAD2 ATG13 ASCC1 ATF7IP ASB1 ASTE1 ATG12 ASL
Column: j_biol-2022-0528-S1.pdf-12-ASAP3
Caption: Supplementary Table 1

Genes (58): ATL3 ATG7 ATP6V0C ATP11A ATP10D ATG9B ATP6V0A1 ATG2B ATP6AP2 ATP1A1 ATP6V0E1 ATP6V0E2 ATOX1 ATP2B4 ATP6V1G2 ATP6V1D ATP13A4 ATIC ATG9A ATP13A1 ATP2C1 ATP2A2 ATG4D ATP1A2 ATP6V0A2 ATG5 ATP6V1B1 ATG3 ATM ATG4A ATP6V0B ATMIN ATP11B ATP6V1F ATP6V1G1 ATP4A ATP6V1E2 ATP4B ATP2B1 ATP2C2 ATG4C ATP6V1B2 ATG4B ATP6AP1 ATL1 ATOH1 ATOH8 ATP1B3 ATP13A2 ATP1B1 ATP6V1E1 ATP6V1C1 ATL2 ATP11C ATP2A3 ATP1B2 ATP6V0D1 ATP6V1A
Column: j_biol-2022-0528-S1.pdf-13-ATG2A
Caption: Supplementary Table 1

Genes (58): B3GAT1 AZIN2 ATXN2 B2M AXL ATP8B1 AXIN2 ATP8A1 ATP9A ATP8B4 ATR ATP9B AVPI1 B3GALNT2 ATXN3 ATP7B B4GALNT3 AURKB AXIN1 B4GALNT1 B3GNT8 B3GNT5 ATXN2L AURKA B3GNT3 AVL9 AXDND1 AZI2 AZIN1 B3GNT7 B3GAT3 B3GALT4 AURKC B3GALT5 ATXN1 B3GALNT1 AVEN AVPR1A ATPAF2 AUH AUNIP ATRX B3GALT6 B4GALNT4 ATPAF1 B3GNT9 ATRN ATP7A ATXN7L2 ATRIP ATP8A2 B3GNT2 AZGP1 AUTS2 AUP1 B3GNT6 ATRAID AURKAIP1
Column: j_biol-2022-0528-S1.pdf-14-ATP6V1H
Caption: Supplementary Table 1

Genes (58): BBS12 BAIAP2 BAG1 BBS2 BABAM1 BACH2 B4GALT3 B4GALT5 BANK1 BBX BAG3 B4GALT4 BAZ1A BATF3 BBS10 BAMBI BATF BAZ1B BAIAP2L2 BCAR1 BASP1 BAG4 BCAS1 BCAR3 BAG5 BBS4 BARX2 BBS1 BAZ2A BAD BATF2 BCAP31 BAALC BACE2 BCAP29 B4GAT1 BANP BCDIN3D BAK1 BCKDK B9D2 B4GALT7 BAZ2B BCL11B BANF1 BCAT2 BCL10 BCAS4 BAP1 BAIAP2L1 BCKDHA BCAS3 BAX BCAS2 BCAT1 BAG6 BCL11A BARD1
Column: j_biol-2022-0528-S1.pdf-15-B4GALT2
Caption: Supplementary Table 1

Genes (58): BIRC2 BCL9 BCLAF1 BGLAP BCL2L13 BCL6 BID BDP1 BICD2 BLM BECN1 BCL2L1 BHMT BET1 BCL9L BLID BDNF BICD1 BCS1L BFSP1 BIRC6 BIK BCOR BIN2 BEX2 BHLHE22 BHLHE41 BIVM BCORL1 BCL7B BCL2L11 BCL3 BFAR BCL6B BIRC3 BCL7A BEND5 BIRC7 BCO1 BCL2L2 BHLHE40 BLK BCR BEX4 GPRASP3 BEND6 BEX1 BIN1 BCL2A1 BEST4 BGN BEX5 BCL2L12 BLCAP BICC1 BCL2L15 BCL7C BET1L
Column: j_biol-2022-0528-S1.pdf-16-BCL2
Caption: Supplementary Table 1

Genes (58): BRK1 BMP8B BMI1 BRF2 BRI3BP BRIP1 BNIPL BOC BMP2 BLVRA BRD4 BRMS1 BRD3 BRINP1 BLOC1S2 BMPR1A BLOC1S1 BRD2 BLOC1S6 BRICD5 BPTF BRF1 BMS1 BNIP3L BRD1 BPNT1 BRI3 BNIP1 BMP3 BNIP2 BRCA2 BRCA1 BNC2 BNIP3 BOK BRCC3 BPIFB4 BMF BPHL BROX BMP1 BMPR2 BLOC1S5 BRD7 BOLA3 BPIFB1 BRD9 BLOC1S4 BRAF BRIX1 BMP4 BRAT1 BMP7 BOD1L1 BMPR1B BOLA2 BOD1 BLVRB
Column: j_biol-2022-0528-S1.pdf-17-BLMH
Caption: Supplementary Table 1

Genes (57): BSG C10orf88 BTBD7 BST2 BTBD10 BZW2 C11orf71 BUD31 BRSK1 BZW1 BTG3 C11orf24 BTN2A2 BUB1 BTN2A1 IFTAP BTG2 BSDC1 BTK BST1 TOP6BL BTF3 BUB3 BRSK2 BTNL3 BUD13 BTBD6 CFAP68 BTBD1 BTBD9 BTRC CSTPP1 BRWD1 BTNL2 BTN3A2 BTF3L4 C11orf68 BTN3A3 BYSL BRWD3 BTBD3 BTNL8 BTNL9 BKGD BTC BTBD16 POU2AF2 BTD BRPF3 BTBD17 BTAF1 BTLA BTN3A1 BSCL2 C11orf65 BTG1 BSN
Column: j_biol-2022-0528-S1.pdf-18-BRPF1
Caption: Supplementary Table 1

Genes (57): C19orf44 C12orf76 C19orf33 UQCC4 C1orf116 FAM174C C18orf21 C1orf35 C19orf53 AIRIM MTNAP1 C16orf86 ACTMAP C19orf47 ARK2N C1GALT1 HROB PLEKHG7 C1D C1orf159 C19orf18 C1orf216 SHFL RLIG1 PRMT2IP C19orf73 C14orf119 C16orf89 COXFA4L3 C1orf198 PHAF1 HAPSTR1 FERRY3 MTRFR SPRING1 C14orf93 C1orf21 C1orf210 FIRRM C1orf162 C17orf75 LIAT1 NOPCHAP1 CDIN1 FSAF1 KICS2 C16orf46 C1orf122 DORIP1 C19orf25 RUSF1 C17orf58 MYG1 C18orf32 BACC1 C19orf12 C1orf115
Column: j_biol-2022-0528-S1.pdf-19-C11orf98
Caption: Supplementary Table 1

Genes (55): C1QL1 CEP15 ADISSP C4orf46 CIMIP5 C4orf33 C21orf91 PGCKA1 C22orf23 C5 C1QTNF1 C1RL C1S C2orf42 C5AR1 C1QA C1QB C3AR1 C21orf58 C22orf15 C2CD5 DNAAF9 C22orf39 C1QTNF7 C2CD3 C1QTNF5 C2CD4B C3orf38 C3 ARLN C1QTNF3 C1orf52 C2CD2 C1QBP C4A C3orf18 C2orf76 C4BPB C1QTNF6 C1QC C1orf50 AKAP19 C2CD4A C2 C3orf70 C20orf144 TSLIG2 C1R C2CD2L ECRG4 C3orf52 C5orf15 MISO1 C1orf74 C2orf69
Column: j_biol-2022-0528-S1.pdf-20-C1orf43
Caption: Supplementary Table 1

Genes (55): CA5B QNG1 CABIN1 ILRUN C9orf85 CAB39L C6orf15 CABLES2 TRAPPC14 C9orf50 C6orf58 C7 CAAP1 PEX39 CA9 CA3 MACIR CA1 C9orf40 CA11 CACNA1H CACFD1 C8orf33 CACNA1E C8orf48 CABP7 C9orf43 CHLSN C9orf72 C9orf152 INTS15 AOPEP CAB39 CACHD1 PIERCE1 CACNA1C C8orf76 C6orf47 C6orf89 BBLN C9orf78 CABLES1 CA12 C6 CA2 C7orf25 RIMOC1 CA8 C8orf58 CACNA1B CABP4 CA4 CACNA1D MTRES1 CACNA1A
Column: j_biol-2022-0528-S1.pdf-21-C5orf24
Caption: Supplementary Table 1

Genes (57): CAPZA3 CARF CASD1 CAV2 CBX6 CASP8 CBX5 CAV1 CAPRIN2 CBR3 CBX7 CBLL1 CARS1 CASC3 CBS CASP9 CATSPER1 CBLC CATSPERB CAPNS1 CASP4 CAPZA2 CARHSP1 CARS2 CBL ZNG1A CAPN9 CBX1 CAT CATSPER3 CASP7 CBR1 CBLB CARM1 CASP3 CARD11 CARD6 CAPZB CARD9 CAST CASP10 CASP5 CBFA2T3 CBX2 GOLM2 CASP2 CAPS2 CASZ1 CARTPT CARD10 CBFA2T2 CAPS CAPRIN1 CASK CBX4 CBR4 CASQ2
Column: j_biol-2022-0528-S1.pdf-23-CAPN7
Caption: Supplementary Table 1

Genes (58): CCDC47 CCAR2 CCDC159 CCDC127 DNAAF19 CCDC51 CCDC150 CCDC22 CCDC184 CCDC28A CBY1 CCDC171 CCDC66 DRC12 CCBE1 CCDC142 CCDC71L CCDC178 CCDC134 CC2D1B CCDC28B CCDC174 CCDC149 CCDC18 CC2D2A CCDC25 CCDC144A CC2D1A CCDC102B CCDC33 CCDC69 CCDC125 CCDC124 CCDC102A CCDC17 VMA22 CCDC146 CCDC126 CCDC34 CCDC57 CCDC107 CCDC120 CCDC68 CCDC6 ODAD1 CCDC59 CCDC61 CCDC112 CCDC12 CCDC24 CCDC3 CCDC106 YJU2B CCDC136 CCDC50 CCDC167 MIX23 CCDC14
Column: j_biol-2022-0528-S1.pdf-24-CBX8
Caption: Supplementary Table 1

Genes (58): CCDC87 CCNB1IP1 CCL8 CCDC88B CCL20 CCL23 CCNB1 CCL2 CCDC74B CCNB2 CCDC93 CCHCR1 CCDC90B CCNA2 CCNG1 CCL5 CCL28 CCL21 CCDC97 CCDC80 CCKAR CCNL1 CCL13 CCDC8 CCNT2 CCL24 CCL26 CCNH CCL19 CCNI CCNF CCNDBP1 CCL22 CCDC85B CCDC85A CCDC92 CCNC CCDC88A CCDC77 CCKBR CCND3 CCNT1 CCDC9 CCL11 CCDC78 CCL16 CCNK CCNO CCM2L CCNE1 CCL3 CENATAC CCDC82 CCM2 CCL18 CCND1 CCNL2 CCND2
Column: j_biol-2022-0528-S1.pdf-25-CCDC74A
Caption: Supplementary Table 1

Genes (58): CD248 CD300LF CCR2 CCT5 CD180 CD200 CD2BP2 CD247 CCT4 CD163L1 CD300A CD101 CD22 CCT8 CD24 CCR4 CD302 CD19 CD207 CCT7 CD1E CCR7 CCT2 CD1A CD38 CCT6B CCT6A CCR1 CCSER2 CD2AP CD109 CD244 CD34 CD1C CCZ1 CD37 CD164 CD320 CD300LB CD209 CD300LG CCPG1 CD151 CD1D CCNYL1 CCS CCSAP CCP110 CD276 CD2 CCT3 CD226 CD163 CCR10 CD33 CD27 CD300C CCR5
Column: j_biol-2022-0528-S1.pdf-26-CCNY
Caption: Supplementary Table 1

Genes (58): CD99L2 CD80 CDC40 CD4 CDC42BPA CDC25B CD9 CDC42EP3 CD52 CD79B CD72 CDC23 CD93 CD55 CD58 CDC25A CD46 CD96 CDC16 CDAN1 CDC25C CDADC1 CDC42BPB CD7 POLR1G CD99 CDC20 CD53 CD63 CDC42EP4 CDC42EP5 CD81 CD83 CDC42 CD40 CDC37 CD48 CD3E CDA CD44 CD79A CDC14A CDC42EP1 CD6 CDC14B CDC37L1 CDC42EP2 CDC42BPG CD59 CD3G CD82 CD8A CD47 CDC123 CDC26 CDC34 CD5 CD74
Column: j_biol-2022-0528-S1.pdf-27-CD3D
Caption: Supplementary Table 1

Genes (58): CEBPB CENPN FBXW10B CEP131 CELSR1 CENPB CELSR2 CENPA CENPO CEACAM5 CDYL2 CELSR3 CEP120 CENPW CENPM CDX1 CEP135 CDKN3 CDT1 CDS1 CDKN2C CEP164 CDX2 CEBPG CENPH CDNF CEACAM1 CEP104 CENPQ CEACAM6 CENPK CDS2 CENPT CDV3 CDO1 CDPF1 CELF2 CENPF CEBPA CELF6 CEP112 CDRT4 CEP162 CENPI CENPV CEL CDYL CEACAM7 CENPP CEBPZ CENPU CEP152 CEACAM3 CEBPD CELF1 CEMIP CPAP CDR2L
Column: j_biol-2022-0528-S1.pdf-29-CDKN2B
Caption: Supplementary Table 1

Genes (58): CES2 CHCHD10 CEP85 CEP57L1 CEP83 CEP41 CFLAR CFAP54 CHAD CES3 CERS6 CH25H CFB CEP89 CFP CHCHD2 CETP CFAP69 CFAP36 CGNL1 CEP170B CES4A CHAC2 CFAP46 CHAF1A CFL2 CGB1 CERS2 CERCAM CHCHD3 CEP250 CEP68 CHAF1B CGREF1 CEP44 CFD CERK CFH CES1 CETN2 CFAP44 CEP63 CEP55 CHAMP1 CFAP20 CEP70 CHAC1 CFDP1 CEP290 CHCHD1 CGGBP1 CEP192 CERS5 CHCHD4 CEP95 CFI CFL1 CGN
Column: j_biol-2022-0528-S1.pdf-30-CEP170
Caption: Supplementary Table 1

Genes (58): CHTF18 CLASRP CLCN7 CLDN2 CHTF8 CLCF1 CLDN23 CIZ1 CIC CLCN4 CKAP5 CHSY3 CIPC CLDN14 CLDN15 CLDN12 CIDEB CIB1 CIDEC CIRSR CHST7 CIAO1 CLCNKA CHUK CKB CLASP2 CITED1 CISD1 CLCN3 CIB2 CIITA CISH CKS1B CITED4 CLDN18 CIT CKAP2L CLCC1 CITED2 CIRBP CKAP2 CHST6 CISD2 CHURC1 CKLF CLCN2 CIAPIN1 CLDN1 CHTOP CHSY1 CKMT1A CIART CINP CLCA1 CLASP1 CLCN5 CKS2 CLCN6
Column: j_biol-2022-0528-S1.pdf-32-CHST5
Caption: Supplementary Table 1

Genes (57): CLPB CLN3 CLNK CLEC3B CLDN5 CLK2 CLEC4G CLK3 CLEC12A CLTC CLIP2 CLPX CLYBL CLOCK CLEC4A CLUH CLPTM1 CLTB CLMN CLSTN1 CLIC6 CLN8 CLDND2 CLINT1 CLIC1 CLIC2 IFT38 CLIP1 CLP1 CLEC10A CLSPN CLIC4 CLEC4F CLNS1A CLPTM1L CLEC14A CLEC11A CLMP CLRN3 CLEC5A CLPP CLK1 CLDND1 CLDN6 CLN5 CLEC2D CLIP4 CLHC1 CLSTN3 CLIP3 CLEC7A CLEC18A CLN6 CLSTN2 CLIC3 CLEC16A CLDN4
Column: j_biol-2022-0528-S1.pdf-33-CLDN3
Caption: Supplementary Table 1

Genes (58): CNN1 CMTM7 CNTN4 CMC4 CMKLR1 CNPY3 CNPPD1 COA5 COA3 CNOT4 COA4 CNOT8 CNOT1 CCNP CNOT10 CNFN CNIH1 CNNM1 CMIP CNDP2 CNPY4 CNKSR1 CNST CNOT3 COA1 CMPK1 CMYA5 CNOT6 CNTLN CMTR2 CNOT6L CMTM8 CNIH4 CNTNAP1 CMC1 CNTNAP2 CNN3 CNIH2 CMC2 CNTRL CNNM3 CMBL CNN2 CMPK2 CNP CMSS1 CNTF CMTM4 CNNM2 CNTFR CNOT7 CNPY2 CNOT11 CNEP1R1 CNTROB CNOT2 CNBP CNNM4
Column: j_biol-2022-0528-S1.pdf-34-CMAS
Caption: Supplementary Table 1

Genes (58): COL13A1 COL6A3 COL12A1 COG6 COMMD10 COL17A1 COL21A1 COL7A1 COL5A2 COL24A1 COMMD5 COMMD2 COG8 COL16A1 COL4A2 COL15A1 COMMD4 COL9A2 COA7 COL18A1 COL1A2 COBLL1 COL4A1 CERT1 COLGALT1 COL9A1 COG4 COLEC11 COL9A3 COASY COL5A3 COL1A1 COG3 COLGALT2 COL2A1 COMMD7 COMMD3 COIL COL11A1 COL22A1 COL20A1 COG5 COBL COMMD1 COG2 COL5A1 COL4A6 COL27A1 COG7 COL8A1 COL3A1 COL6A2 COL4A5 COL4A3 COL6A1 COLEC12 COL10A1 COL4A4
Column: j_biol-2022-0528-S1.pdf-35-COA6
Caption: Supplementary Table 1

Genes (58): COX16 COX7A2 COX7C COX5B COPE COPS7A CPA3 COX20 COX19 CPEB2 COQ10A COX11 COX5A CORO1C CORO6 CORO1A CORO1B COPA COMT COPS3 COX6C CP COX7A1 COX7B COQ10B COX18 COX15 COPS5 CORO2B COPG1 COPS4 COX8A CPE COPS7B COTL1 COPZ2 COX17 COMTD1 COPB2 COMP CORO7 COQ5 COX14 CPD COX4I1 COX10 COQ9 COX6A1 COX6B2 COX6B1 COPS6 COPG2 CORO2A COPZ1 COPRS COPS8 COQ7 COPB1
Column: j_biol-2022-0528-S1.pdf-36-COMMD9
Caption: Supplementary Table 1

Genes (58): CRISP1 CPSF1 CREBRF CRIP1 CRIP3 CREB3L4 CPED1 CRIP2 CREB3L3 CPXM2 CPXM1 CRADD CREB5 CRLF3 CPNE5 CPS1 CPNE3 CRHBP CRELD2 CPSF3 CRNKL1 CRKL CRHR1 CPNE6 CPLX2 CRELD1 CREB3 CPSF6 CPT2 CPNE8 CRABP2 CRB3 CREB3L1 CREBZF CPNE1 CREB3L2 CRIM1 CRISPLD2 CRAT CREBBP CPPED1 CRLS1 CPZ CPLX3 CR1 CREG1 CPTP CRK CRACR2B CPVL CRCP CPT1A CPT1B CRIPT CPLX1 CPSF2 CPNE7 CPSF4
Column: j_biol-2022-0528-S1.pdf-37-CPEB4
Caption: Supplementary Table 1

Genes (58): CXCL12 CXCL13 CXADR CXCL16 CYP20A1 CYP2C18 CYP27A1 ZFTRAF1 CYB5D2 CYB561A3 CXXC1 CWC25 CWC22 CYBRD1 CYB5R3 CYB5R2 CYP21A2 CYB561D2 CXCL5 CYB5B CYP26A1 CYP26B1 CYC1 CXCL10 CX3CL1 CYP11A1 CYBA CXorf38 CYP27B1 CYP1B1 CXCR4 CXCR2 CYFIP1 CWF19L2 CWC27 CXXC5 CXCL8 CXCL6 CXCL14 CXCL1 CYP19A1 CYB5D1 TASL CXCL17 CXCR3 CYP2B6 CXCL2 EOLA1 CXCR5 CWF19L1 CYB5R1 CXCR6 CYB5A CYGB CYB5R4 STEEP1 CYFIP2 CYB5R5
Column: j_biol-2022-0528-S1.pdf-40-CWC15
Caption: Supplementary Table 1

Genes (58): D2HGDH DACT2 DARS1 CYP2R1 CYP2C9 CYTH1 DAD1 CYTH2 DAP CYP46A1 DALRD3 DAGLB CYP3A5 CYP51A1 DAZAP2 CYYR1 DARS2 DACT3 DAB2IP DAND5 CYP4F12 DAZAP1 CYP2E1 CYP39A1 DBF4B DACH1 CYSTM1 DAAM1 DAAM2 DAPK2 CYP4B1 DAPK1 CYP4F8 CYTH3 DBI DACT1 CYP4X1 DAPK3 DAPP1 CYP4V2 CYP2J2 CYS1 CYP4F11 CYTH4 DAXX DAGLA DAPL1 DAP3 DAG1 DAB2 CYP3A4 CYSLTR1 DAO CYP2D6 DBN1 CYP7B1 CYP2S1 CYP2W1
Column: j_biol-2022-0528-S1.pdf-41-CYP2C19
Caption: Supplementary Table 1

Genes (58): DDC DDHD1 DBNDD2 DCTN6 DCBLD2 DBNL DCTN5 DCP2 DDB2 DCUN1D4 DCTPP1 DBT DCAF11 DCDC1 DCTD DCN DCANP1 DDIT4 DCBLD1 DCAF17 DCAF12 DBP DDA1 DCTN3 DCHS1 DDIT3 DCHS2 DCPS DCXR DCUN1D2 DCAF5 DDR1 DCUN1D3 DCP1B DCK DDB1 DCLRE1C DDAH2 DCLRE1B DCTN2 DDAH1 DBR1 DCLK2 DDHD2 DCX DCAF6 DCT DCLK1 DCAF4 DDIAS DCAKD DCAF7 DCUN1D5 DCP1A DDI2 DCDC2 DCAF15 DCAF16
Column: j_biol-2022-0528-S1.pdf-42-DBNDD1
Caption: Supplementary Table 1

Genes (58): DENND4A DEFA5 DEPDC7 DENND2D DEPDC5 DDX41 DENND6A DENND4C DDX24 DDX56 DEF8 DENND3 DDX27 DEGS1 DECR1 DEFB124 DDX21 DDX28 DENND1B DENND6B DEDD DDX19B DEFB125 DDX17 DDX5 DDT DDX51 DEAF1 DENND1A DEDD2 DEFB1 DDX49 DEGS2 DDX19A DDX18 DEPDC1B DDX42 DDX60 DENND5A DDX52 DDX47 DENND1C DDX10 DDX6 DECR2 DDX55 DDX11 RIGI DDX23 DDX39A DDX1 DENND2A DDX20 DDX54 DDX50 DEK DDX39B DDX3X
Column: j_biol-2022-0528-S1.pdf-43-DDRGK1
Caption: Supplementary Table 1

Genes (58): DHDDS DHX36 DGCR2 DERL1 DHRS1 DIABLO DFFA DHCR7 DHCR24 DIAPH1 DHRS4 DGKG DHX15 DHTKD1 DHRS13 DHX57 DHRS7 DERL3 DGCR8 DHDH DHRSX DHPS DHFR DHRS7B DHRS11 DHRS2 DHX38 DHX16 DGKD DHX35 DHODH DGKZ DES DESI2 DERL2 DHX40 DHX8 DHX58 DGKQ DIAPH3 DGKH DESI1 DIAPH2 DHX33 DHX32 DHX30 DHX37 DHRS3 DHX9 DERA DFFB DEXI DGUOK DET1 DGKA DHX34 DGCR6 DHX29
Column: j_biol-2022-0528-S1.pdf-44-DEPTOR
Caption: Supplementary Table 1

Genes (58): DNAH2 DKC1 DLGAP4 DMWD DNAJB9 DNAAF3 DIS3L2 DMD DMTN DNAJA2 DNAI1 DIP2A DIDO1 DIXDC1 DLG2 DLC1 DLAT DIMT1 DISP2 DNAJB14 DISC1 DISP1 DMAP1 DNAI2 DLX5 DNAH1 DLX1 DLL4 DNAJA4 DNAJB2 DNAJB12 DNAAF5 DLGAP5 DLX4 DMKN DNAJB6 DMBT1 DLL1 DLD DIP2C DLG1 DMXL2 DNAJA1 DNA2 DNAH6 DMC1 DNAJB1 DIP2B DIS3 DNAJA3 DNAJB11 DMPK DNAJB5 DLG4 DMTF1 DLST DIO2 DLG3
Column: j_biol-2022-0528-S1.pdf-45-DICER1
Caption: Supplementary Table 1

Genes (58): DOCK10 DNAJC21 DNASE1 DNAJC14 DNAJC17 DOCK1 DOK7 DOCK2 DNMT3A DOCK4 DNALI1 DOCK3 DOK2 DNAJC12 DNASE1L3 DOK4 DNAJC7 DNAJC30 DNTTIP2 DNAJC19 DNM1L DNPEP DOCK7 DNAJC9 DOC2B DNAJC16 DNMT3B DNM1 DOK3 DNHD1 DNAJC8 DNAJC10 DNTTIP1 DNAJC27 DNAJC11 DOCK6 DNM2 DNPH1 DNMT1 DOCK5 DOCK11 DNAJC2 DNAJC3 DOCK8 DNAJC5G DNAJC5 DNAJC18 DNAJC22 DNASE2 DNAL1 DNAJC25 DNASE1L1 DNAJC13 DNM3 DOCK9 DOLK DNAL4 DNAJC15
Column: j_biol-2022-0528-S1.pdf-46-DNAJC1
Caption: Supplementary Table 1

Genes (58): DPF1 DPY19L4 DRC7 DPCD DRAP1 DPP4 DPEP2 DSP DPP8 DST DPM1 DRD4 DPPA2 DRAM2 DSN1 DROSHA DPPA4 DRAM1 DPP9 DONSON DRG1 DSG2 DPYSL3 DPAGT1 DSTYK DPY19L2 DSG3 DSCAML1 DR1 DPP7 DRICH1 DPH2 DPYD DPH5 DQX1 DPY30 DPH6 DPEP3 DPM2 DRP2 DPH3 DRG2 DPY19L3 DPP3 DPH1 DTD1 DPYSL2 DSTN DSC2 DOT1L DSCC1 DSEL DPH7 DPF2 DPT DSE DPYSL4 DPM3
Column: j_biol-2022-0528-S1.pdf-47-DOLPP1
Caption: Supplementary Table 1

Genes (58): DUSP16 DYNLL1 DUSP3 DUSP12 DYRK4 DYNC1H1 DUSP7 DTNB DYRK2 DUSP28 DYNC1I1 DXO DTX2 DUT DUSP26 DYNLL2 DUSP22 DYNC1LI2 DYNC1I2 DYNLT3 DYNC2H1 DUSP11 DVL3 DUSP10 DYDC2 DUOXA2 DVL2 DYNLRB1 DUOXA1 DTX1 DTWD1 DYRK1A DUSP8 DUOX1 DUOX2 DUSP15 DVL1 DTX3 DUS4L DUS2 DYM DTL DYNLT1 DTX3L DUSP18 DUSP2 DYRK1B DUSP1 DYNLRB2 DTNA DUSP4 DTNBP1 DUSP23 DUS1L DUSP6 DUSP5 DTWD2 DUS3L
Column: j_biol-2022-0528-S1.pdf-48-DTD2
Caption: Supplementary Table 1

Genes (58): ECHS1 DZIP1L DZANK1 ECH1 EDNRB EEF1A1 EAF2 E2F6 EED ECD EEFSEC EEA1 EEPD1 EBI3 ECM2 E2F7 EDEM2 E2F8 DZIP1 E2F1 ECI2 ECI1 EDC3 ECHDC1 EDIL3 ECM1 E2F4 EDRF1 ECHDC3 E2F3 EEF1D EBF3 EDC4 E2F2 ECE1 EDNRA EEF1B2 EDEM3 EEF2 E2F5 EDEM1 E4F1 EDAR EEF1E1 EEF1A2 EDF1 EEF2K EBLN2 EDN1 EBNA1BP2 ECHDC2 EEF1G EBF1 EEF2KMT ECSIT EBP EARS2 EBAG9
Column: j_biol-2022-0528-S1.pdf-49-DYSF
Caption: Supplementary Table 1

Genes (58): EGLN3 EIF2D EFNB2 EFCAB13 EGLN1 EHMT1 EID2 EFNA2 EFNA4 EGFLAM EFNA1 EFS EFCAB7 EHBP1 EGR1 EIF2S1 EHHADH EFCAB3 EHD2 EIF2B4 EFCC1 EFCAB6 EFNA3 EIF2B5 EIF1 EIF2S2 EFHC1 EGFL6 EFHD2 EIF1B EIF2AK2 EGR3 EID1 EIF2AK4 EFHD1 EIF2S3 EFHC2 EIF2B2 EFNB1 EHMT2 EIF2B1 EI24 DRC8 EFR3A EFCAB5 EIF2A EFCAB14 EIF2AK1 EFTUD2 EHD4 EID3 EFEMP1 EHD1 EGFR EFEMP2 EFNA5 EGFL7 EFNB3
Column: j_biol-2022-0528-S1.pdf-50-EFCAB11
Caption: Supplementary Table 1

Genes (58): EIF5B EIF5 ELP4 ELANE ELMO2 EIF3H ELF3 EIF4H ELK3 EIF4ENIF1 EIF4A2 EIF6 EIF3B ELK1 MIDEAS ELMOD3 ELOVL7 ELK4 ELP2 EIF4G2 EIF4E3 ELOVL1 EIF4B ELOVL6 ELOVL5 ELAC2 ELMOD2 ELOF1 ELL3 ELF4 EIF4EBP2 EIF4E2 EIF3D ELN EIF3E EIF3K EIF4EBP1 ELMO1 ELAVL1 EIF3M ELL EIF4A1 ELP6 EIF3L ELAC1 EIF3I ELP3 EIF4G1 EIF5A ELOVL4 ELMO3 EIF3G EIF3F EIF3J EIF4A3 ELF1 ELF2 EIF4G3
Column: j_biol-2022-0528-S1.pdf-51-EIF3A
Caption: Supplementary Table 1

Genes (58): ENTPD3 ENPP2 ENGASE EPHA1 ENDOG ENO1 ENTPD5 EPB41L1 EMID1 EMC9 EPDR1 ENTPD6 EMC6 EPG5 EPB41L3 EML3 EOMES ENOSF1 ENO2 EPCAM EP400 EMP3 ENHO ENPP5 ENOPH1 EME2 ENTPD7 EPC1 EMCN EMC7 EMC4 EME1 EMD ENO3 EMP1 ENY2 EML4 EMG1 ENAH ENDOV EMC8 ENKD1 ENPP4 ENG EPB41L4B EPB41L2 ENSA ENTPD1 EOGT EMILIN2 EMILIN1 EP300 EPB41 EML1 EMC10 ENTPD4 EPHA2 EPAS1
Column: j_biol-2022-0528-S1.pdf-52-EMC1
Caption: Supplementary Table 1

Genes (58): EPHB1 EPS15L1 ERN1 ERC1 ERICH1 ERCC1 EPS8L3 ERV3-1 ERP27 ERBB3 EPS15 ERCC8 EPHA7 ERAP2 ERRFI1 EPHB6 EPHX2 EPM2A EPN1 ERCC3 EPHX1 ERLIN1 ERMAP ERICH5 EPHA4 ERMARD ERH EPS8L2 EPM2AIP1 ERGIC1 EPS8L1 ERN2 EPHX3 EPOR EPRS1 ERAL1 ERCC5 ERI1 ERCC2 ERI2 EPHB2 ERF ERI3 ERMN ERCC4 ERLIN2 ERMP1 ERG ERP29 ERP44 ERGIC2 ERLEC1 EPHB3 EPN2 EPSTI1 ERGIC3 EPHB4 EPN3
Column: j_biol-2022-0528-S1.pdf-53-EPHA3
Caption: Supplementary Table 1

Genes (58): EVA1C EXOC1 ETAA1 ESRRA ESPNL ETS2 EXOSC3 EVPL ETHE1 EXT1 ESRP2 EXOC5 EXT2 EXOSC1 EVA1B EXOC3L2 ESPN EXOSC8 EXOG EXOSC10 EXOC3 ESPL1 ETV6 EXOSC5 EXOC3L4 EXOC2 ETS1 EXPH5 EXO1 EXOC4 ESYT1 EXOC6 ESD EXOSC2 ETFB EWSR1 EVI2B EVI5L ETV3 ETV5 ETNK1 ETV4 EXOSC4 EXD2 ESYT2 ETF1 EVC ETFA ESF1 ESR2 ETFDH ESM1 EXD3 EVL ESYT3 EXOC7 EXOSC6 ETNK2
Column: j_biol-2022-0528-S1.pdf-54-ESAM
Caption: Supplementary Table 1

Genes (58): FAM161B FAM163A FAM133B FAM185A FAM153A NALF1 FAM222B FAM199X FAM13C FAM174B ANTKMT FAM149A FAM219A ARB2A FHIP2B SLX9 FAM219B FAM133A FAM131A TIMCC FHIP2A FAM13B FHIP1B FAM161A FAM20C FAM20A FAM204A FAM216A ENTREP1 FAM177B FAM167A FAM177A1 FAM186B FAM131B NALF2 FAM222A FAM13A FAM178B ATOSB MIMS2 FAM171A1 ABITRAM FAM162A ATOSA FAM193A FAM167B MIMS1 FAM220A FAM20B ENTREP3 FAM221A FAM168B FAM229B FAM168A FAM24B TAFA5 FAM181B FAM216B
Column: j_biol-2022-0528-S1.pdf-56-FAM129B
Caption: Supplementary Table 1

Genes (58): GARIN1B SACK1G FASTK FANCE FAM78B FANCD2 FANCC FASTKD2 FAR1 TSLIG3C SACK1E FANCI FAM90A1 LRATD1 SACK1F FAM91A1 FANCB FANCL FAM43A FAM53A SACK1D FAM43B FARSA CYRIB FAM3C FANCG TLCD3A FAM3D FAM89B FAM3B GARIN5A GARIN1A FASTKD5 FAP FARSB FAM81A FAM50A FASTKD1 FARP2 FARS2 FAM53C FASN FASLG FAM76A FAR2 LRATD2 DENND10 FAN1 SACK1H FAM50B FASTKD3 SACK1B FAM76B TSLIG3A FAM89A FARP1 FANK1 FAM78A
Column: j_biol-2022-0528-S1.pdf-57-FAM3A
Caption: Supplementary Table 1

Paper: PMC10350897 (part 1 of 3)
